Paper: PMC7932895
Source: Rummagene, which extracts columns of genes from supplementary tables. Genes are given as human symbols even where the study used another organism, and not in the table's order.

Column: mmc3.xlsx-3C_Human_CD81-Supplementary_Table_3C_Differential_gene_expression_analysis_for_the_two_CD81_beta_cell_populations_from_the_human_scRNA-seq_dataset
Caption: Multimedia component 3
Genes (971): TNIP1, PSMB10, ALDOC, GPN3, ABI1, RPS20, LDHB, RWDD3, MRPL10, DYNLT3, EIF5, INPP5K, PGM2L1, CPEB1, KARS1, HIGD1A, COX7C, TP53BP2, PJA2, SNRPG, ANKEF1, RPF2, PDCD5, CLTA, BAG1, SEC23IP, DUSP4, SAT1, HS3ST1, PHLDB2, ZNF609, PABPC1, PSMA7, JUN, ZCCHC9, HDDC2, SLC4A1AP, HELQ, GCC1, FFAR2, CEBPD, BBX, NDUFA12, KDM2B, SLC2A8, ISCU, HMGXB3, CRYZL1, LGALS3, SEPHS2, DNAI4, RRAGD, IFT52, SPATA18, PITHD1, RTN4RL2, PER2, BMERB1, MPP1, CRADD, PMPCB, CDON, CITED1, MRPL13, IL11, JMJD6, POMP, S100A11, EGLN2, RPL14, GLO1, BTF3, ESD, CDC50B, CDK2AP2, OAF, RBPMS, U2AF2, GFPT1, TTC33, LYSMD3, FASTKD3, ECSIT, SMAD2, C15orf40, ASNS, MRPS23, SNAP29, PRKCD, INTS13, OAZ1, DPYD, EDF1, CSNK2B, UBC, FAHD1, TGM2, GBP2, AUTS2, OSBPL10, FBRS, MYLIP, FUNDC2, AEN, H1-4, NUP160, TASOR2, ANXA5, GTPBP2, RSU1, ERICH1, TESC, LCN2, EIF3J, RTRAF, ANP32A, BLVRB, CFL1, EDEM1, MYO1E, UFM1, EIF1, SLC35A4, SLC25A26, NDUFB4, ENY2, MRPL40, RAB35, NXPE3, RPL10, NGDN, PILRB, RPL12, RBFOX2, GK, MIS18A, SERPINE1, ARFGAP3, SLC10A3, RBP1, RPS27L, NDEL1, ICAM2, COP1, CPOX, TIMM9, ANKRD40, UBA2, SPRYD7, RBBP8, MDFIC, MAGOH, ARHGAP12, SFXN3, AMZ2, DAZAP2, SLC35H1, NDUFB9, RHOG, MITD1, NIBAN1, PSMA3, EIF3F, CAST, CRB3, WDR89, RNGTT, AIMP2, RAB5A, AIDA, UBE2B, SERPINB8, TMF1, RPL8, MAP3K11, AGFG1, DNAJC21, CFB, TTYH3, EIF2S2, PCBP1, SEC61G, RHOF, BZW1, HMOX2, RHBDF2, SLC7A11, MAP2K1, HRK, LONRF1, CCT8, NOAZFP, SERPINB1, COQ6, KLF10, SMG7, C10orf95, PRPF39, DNAJC11, GNG4, TMEM79, CCDC90B, WEE1, CENPV, CA8, PPA1, SMOX, PSMB3, RAB11FIP1, DNAJC12, RRS1, PITPNA, SERP1, DDX50, TIMP3, RAB7A, LSM12, LENG1, BLCAP, PTGFRN, AARS1, WARS1, NUDT5, H2AC6, SH3GLB1, CDV3, TAF9, PCBP2, SPTLC1, MRPL21, ARCN1, DDX24, PIN4, SH3D19, ARPC4, UQCC3, ERAP1, RIOK1, WDR25, ZNHIT3, EEF1E1, CXCL8, INAFM1, HNRNPH1, PHC3, ACTB, COX14, TIPRL, MRPL32, TCEAL3, CLIC1, MBD2, PPP1R11, CELA3B, MRPL14, LHFPL6, DDX21, OPTN, ILF2, ERN1, MPZL1, SMYD3, INO80, MRPL51, ARF4, ATG101, ATG3, SMIM13, CNN2, SHC3, ATP6V1F, COA6, EPB41, NEBL, GCLM, PTPN9, RPL6, MLH1, TXN, ZNF205, GOLGA4, MCTS1, ZYX, TRIM61, CPPED1, NOP58, SYNJ1, ARHGAP10, KANSL1L, EXOSC1, ARFIP2, PINX1, GCFC2, TMEM250, PSMA5, IL17RB, RPL31, HMOX1, SH3BP4, NAMPT, ANAPC16, GADD45G, IFT57, SPINK1, UPF3A, MAP3K7, POLR2M, SLC20A1, CTRC, RAD1, RASGRP3, PNP, SAMD8, DPH3, PSMD8, TPM4, CHURC1, ARPC3, NUDT21, DTNBP1, C16orf46, TCEA1, RBM23, CCDC13, NR5A2, BRD2, ACTG1, SF3A2, OAS1, AK8, C10orf88, RLIG1, KAT5, C11orf96, TMCO4, PRKACA, GNG5, YPEL5, B3GNT5, TBPL1, RBM34, CSNK1D, CEP164, RPLP1, HES4, ZMAT1, ZNF700, MEA1, ZNF24, WDR1, TBCE, ZFAND2B, SLC9B2, EIF3H, CEBPB, PSME2, DARS1, RREB1, ZNF880, CEP295, ITGB8, TMSB10, RRAD, WTAP, TMEM258, KANK1, CS, NACA, ZNF280B, MID1, C19orf53, WASHC3, EAPP, TEX29, ARLN, NHLRC3, KCNK1, LRRFIP2, GREM1, NFKBIA, CCDC191, SLC16A3, RPGR, RAB1A, NDUFB6, GREM2, ENAH, CDC6, ADSL, SNX21, BIRC3, CSRNP2, GNPDA1, PPP1R2, PTGS2, GRPEL1, TALDO1, RHOD, OSTF1, TRUB2, FSD1L, KIF22, CPA2, ARMCX1, MTFP1, STK40, PPME1, STAT5B, LIF, DSTN, SYNCRIP, PSMC6, DHX32, AMY2B, PFDN2, MRPS35, GGCT, PLEK2, CEP350, TACSTD2, CTNNA1, ATF4, SPECC1, NIFK, STYX, EID1, PSMD7, EIF2B3, UNKL, TTLL7, PKIB, HDGFL3, SETD9, EIF3A, CHCHD3, MATR3, SOD2, NDUFB3, PIK3C2G, SYF2, NDUFA2, PKIA, PPP2R3C, KIF5B, LAMB3, E2F4, TES, TIMM17A, TNFRSF1A, KRT10, MTFR1, THAP7, TIMM23, DPY30, MRTFA, ZNF800, RAB5B, DRAM1, CCT2, SLC3A2, PDLIM1, EIF4EBP3, PABIR1, PLIN2, YARS1, FAM107B, TIGD6, NUB1, MTDH, ARPC2, ZMAT2, PRDX1, RBM8A, TBCA, PIK3IP1, METTL1, SSH2, CMSS1, BCAR1, ZNF22, POLR1D, SRSF10, DDIT4, CEBPA, SLC40A1, KRABD4, NUDT1, APBB2, ADAM17, PLEKHA7, MRPS17, ATP6V1E2, TAF12, MFHAS1, G0S2, PSMC1, PEX3, NDUFAF2, MAP1LC3B, DPH6, CDC123, SNRPD2, TUNAR, HNRNPC, ZNF593, TAF1D, LYST, MAN1A2, STX4, SMPDL3A, RHEB, BGN, MRPS33, KPNA3, NOSIP, AIFM1, BIN3, LYRM2, MGAT2, SDCBP, RPS18, ARHGAP24, ZFP30, RPL26, PARK7, USP9X, LRRC8B, DAD1, TOX4, RPS26, NANS, CTNNB1, GNPNAT1, RAMAC, TGS1, EIF1B, ADCYAP1, ETV5, BCL7A, STX17, GNA13, GLRX, SKIC8, TRA2A, RASSF1, FAM89A, LMCD1, TBC1D8, NINJ1, CAAP1, ZNF547, LDHA, ZNF33B, FTH1, ZCCHC17, DNAJB11, VRK2, DDX19A, GAL, ZNF227, MORC3, TUBB6, BTF3L4, NCCRP1, C19orf38, POLR2A, CDKN1A, PSMA2, PTPN12, ICAM1, ZNF667, DCUN1D2, SET, MRPS18C, PROC, PLAA, RPS6KA3, STK17A, IRF1, SHMT2, NT5C3B, IL32, SCNM1, CTU1, STC2, WIPF1, ABCB1, BNIP2, TERF2, RAI14, STRAP, CISD1, CLIC4, ZNF680, AKAP12, ZNF77, SELENOS, SF3B6, AVL9, DNAJC22, ACOT9, LEO1, RPL3, FAU, FBXO8, SETX, TMEM140, GHRL, TRMT112, RHOQ, RIPK2, NDUFA6, TXNRD1, NAP1L1, VPS35L, COX19, ETFA, TMEM125, AMPD3, UBAP1, CCL20, YAF2, TUBB2B, KCTD1, MSMO1, SRP19, RAB21, SNPH, ANKIB1, SARNP, PTPRH, CCDC167, RALGPS2, UBE2G2, HIKESHI, ACOT4, MOB1A, NAA50, ZFAND2A, NEMF, DIS3, ARHGDIB, EIF4A3, MANF, ZFAND5, EXOSC9, PDIA4, LPIN1, MPC2, AZI2, XPO6, ZNF165, EHD1, TULP3, HLF, ZNF613, SACM1L, LARP6, SLC35B3, UGDH, PSMB8, C6orf62, PTPN6, SIRT1, MED31, PRSS2, TMEM50B, PRDM4, ISG20, CYCS, ARL6IP6, MRPS25, IFRD1, UBE2F, BRMS1L, ATF3, ELOVL1, SLC39A14, CAPZA1, EIF6, DNAJB9, RPL36AL, HILPDA, TOP1, UTP11, JPT1, ATOSB, LYPD1, SERBP1, KLHL23, PSMD12, PLEKHO1, SS18L2, GADD45A, STXBP3, ENTR1, ANXA2, EMC6, XPOT, RPS12, SAP18, DEUP1, RAN, AP3D1, ALKBH5, MTM1, SEL1L, CCDC97, KIF1C, UBXN1, RALA, PRKRA, COQ7, PIGA, GAD2, CAMTA2, RPS19BP1, TMEM41B, MED21, PFN1, RPL9, HARS2, DYRK4, AP1AR, RTCB, SQOR, LRIF1, ABHD10, PEA15, KHDRBS3, PRELID1, PIGM, RFC2, RPA3, TLCD1, PUM3, RMND5B, ZFPL1, PSMD6, USE1, DDX59, B3GNT4, SPAG9, PTPN11, PSME3IP1, GRAMD1C, TRIB3, NR1D1, STN1, EIF3D, TMEM18, TRAPPC1, ZNF274, ZNF148, KLF11, OCEL1, ZNF395, HUS1, RRM2B, ATP6V1E1, FILIP1L, KCNJ2, ZSCAN21, MED4, POP7, CPNE4, EIF4EBP2, ZSWIM1, PRPF38A, BAZ2A, PNRC1, LONP1, DNAJC8, RPF1, TMEM70, VPS26C, YWHAB, COX6C, C19orf18, H4C3, TNIP2, SLC25A42, NQO2, PPP1R1C, ACP1, ATXN1, ABCA10, LRRIQ1, GDF15, MALSU1, ZNF181, TNPO1, HINT1, FOSL2, CIB1, RNF187, FGF2, SPAG5, OST4, JAG1, CDCA4, LACTB2, TRAF3IP2, RND1, INPP5A, ETF1, ATP8B1, MCUB, MTHFD2, MYL12A, RNF181, CCNH, TST, GMPR2, LURAP1L, RFLNB, CEBPG, NOP10, GSTO1, MRPL18, UBIAD1, PTPN2, CHMP4B, ZC2HC1A, PELO, SLC11A2, SNRPB2, HSD17B12, USPL1, DAZAP1, SNAP25, TMEM38B, SNRPB, RPL23, SLC25A36, CRABP2, LRRC59, DIXDC1, LYSET, WNT5B, CNOT6, STEAP3, WDR45B, COX6B1, PFKFB4, UBALD2, RPL24, UBE2Q1, GCA, TMSB4X, CHMP1B, SPP1, SPCS1, HERPUD1, AGAP4, MXD1, LRRCC1, IFT80, DUSP16, SUPT3H, EPHB2, PLPP4, C19orf12, ARL8B, IL18BP, RCAN2, ERICH2, USP12, TM4SF1, CFAP95, H3-3B, C12orf57, BHLHE40, NIPAL1, ST13, CELA2B, ARL6, NME6, CYLD, INPP5B, RBM42, EFHD2, TAGLN2, FTSJ1, PTMA, OSER1, RAB4A, CTNNAL1, RRAS, ZNF789, TUBA8, CRACDL, PSMB6, CHCHD2, PREB, DDIT3, GOLGA5, STX5, RRAS2, NRBP1, TMPO, RAB11B, APEX1, EEF1A1, GABARAPL1, COXFA4L3, MAPK6, ASNSD1, SQLE, CTRB1, TMOD4, NDUFAF4, UBALD1, BTRC, RPS27, TPT1, MRPL55, TMEM88, ACOT13, C17orf75, RPL34, ATP5PF, TSLIG1, STMP1, UNC119, DDX10, ZFAND3, RPS27A, MRC1, SETD1A, PPP4C, PRRC2C, PRR5, HSPA9, CHCHD4, CELF6, TNFRSF12A, SDCBP2, TNFRSF10B, ATG4A, SNU13, RBKS, IRF7, RRAGC, TYW5, MRPL33, SELENOK, THAP3, WBP2, RPL23A, INSIG2, CELA3A, RAB6B, SLC38A9, CHP1, PPFIBP2, PRMT5, ERH, MTMR12, RAB6A, PPP1R15A, FLRT3, CCR10, HS3ST2, RPL35A, MCFD2, CHCHD7, ELF3, NPAS3, SECISBP2L, NUDT11

Column: mmc3.xlsx-3C_Human_CD81-Unnamed_3
Caption: Multimedia component 3
Genes (990): CHPF, HPN, SCD5, CHSY1, TP53I13, PFKM, ZSCAN1, ACAP3, ABCA3, KRABD1, MEIS1, SUN1, FKBP8, SMPD1, CRYBA2, H2AJ, ECHS1, SYT7, DCTN1, TMEM214, FBXO7, PPIL2, ABHD12, PCSK1, B2M, CADPS, SLC38A4, TMEM9B, FAM53B, CD200, DDR1, PLOD3, IGFBP2, KCNQ1, HSPA4, AP1B1, NPC2, LRP5, NUCB1, SMIM10L1, MTMR10, ATP6AP1, GPX3, CNTN5, UCN3, MYO1B, ATP13A1, LIN7B, SLC33A2, PHF8, EFHC1, CDK5, DIP2C, PEG10, PLEKHG4, COX7A2, LMNTD2, ZMYND8, GNAI2, CD99, RGMB, MAPRE2, TLE6, CTSA, AKIRIN2, SLC9D1, SCG5, CNTN1, EYS, KCNJ6, PPID, TMEM147, STIM1, THEMIS2, PTPN4, PLCE1, DNPH1, TMEM59L, CNPY3, LRPAP1, CSK, RPN1, HEXA, LAMP1, YIPF4, MBTPS1, IAPP, MGST2, IPO11, SCGN, SLC35F2, AIG1, ATP2A3, VARS1, SLC22A17, PARD3B, FBRSL1, SUN2, ZNF300, NPAT, CFI, SMARCA2, MZT2A, GCN1, RASSF5, GLCE, MOGS, FUT4, HDAC5, AMOT, NEXMIF, NCLN, ADAMTSL2, OGDH, SYNPO, PEMT, HDAC6, MTX1, KCNMB2, CERK, CDC50A, SUSD4, MAPK8IP2, MATCAP2, YIPF6, TMEM131, FGD6, APLP2, PLAC8, SPATA2L, CD46, TEKT2, DSP, RUNDC3A, PAPSS2, MYO6, NKX6-1, ABI2, HSPA8, EFS, CTNND2, MIGA2, TNS2, RTN1, BCAS3, TMEM63C, APRT, PSME4, GNAS, SLIT1, MMRN1, LAPTM4B, ABCA2, PSD, GPAA1, NUP210, CRACR2B, UCP2, KIAA2013, HTT, SLC75A1, CLSTN3, SERTAD4, MINK1, EPAS1, NDUFA11, PTBP1, TRMT1, GNB1, ENPP2, PLCXD3, NFATC2IP, MTHFD1, SUMF2, CNPY2, QPCT, SCARB2, G6PC3, PHIP, GTF2B, BIVM, CACUL1, CA11, TMEM106A, ZNF532, PEX1, MTTP, TCAF1, TMEM17, GDA, ASB9, DHRS13, FUCA1, CD276, IGFALS, SLC4A8, ABHD15, UCKL1, PEPD, FBXL19, TM7SF2, ZFYVE27, SNRNP25, SLC37A4, PCYOX1, RTTN, ASCL2, GM2A, SLC7A4, TECPR1, CMIP, COQ3, TSPAN7, RUSC1, RBP4, UBR2, REX1BD, CALY, HACD3, ELOVL6, SORL1, WDR35, FBXO34, PIGX, SMTN, SFXN1, MEF2A, PLEKHH1, MPHOSPH8, ARF5, IGF2R, TMEM107, PCSK2, PC, RASGRF1, PGAP4, ARSL, APP, MAGED1, TMEM86B, E2F3, MED29, TM9SF2, TPPP, DPP7, RTN4, ARHGAP1, MBOAT2, CACNA1A, ZNF512, ABCC4, CASR, CRAT, FAM114A2, WFS1, SSBP4, EMP2, UQCRC1, LGI3, USP15, RETREG3, ERO1B, ACSL1, FXYD2, ABHD14A-ACY1, ARGLU1, ARFGEF3, SNX24, P4HTM, WHRN, CD99L2, PTGR3, CAD, ZNF7, SLC39A13, GNAI1, ANO10, ATP9A, ZNF618, GNAO1, ANXA6, SLC39A9, NCSTN, ITM2B, LARGE2, SARAF, P3H4, ATP6V0E2, GRN, COQ8B, MYH10, HIP1R, PPM1L, ALCAM, TGOLN2, PAQR6, MAP3K1, TCTN1, CLCN3, CYFIP1, RASSF4, SHOC2, BTD, TUSC3, KIF12, GGN, SYK, HID1, ADAM15, ATP6V0B, CTSB, FCGRT, ARMC6, TAOK1, GIPR, INPP5F, PML, ERGIC3, CUEDC1, CHST9, C1GALT1C1, EIF4A2, TRPC4AP, FAH, SMAD7, DNAH12, OGFOD2, TSPAN4, RETREG2, FSTL5, SCAMP5, ACSM3, ENDOG, RPUSD1, NOL9, FGFBP3, CKAP4, ATP8A1, ARF1, OS9, TTC8, DCAF6, SEPTIN5, EXOSC2, GSN, SNX19, CDC42BPG, NLGN1, PFN2, CD81, DEPP1, SND1, CTSL, PAM, NFASC, LRRC8A, TMEM132A, VWA1, HADH, TUBGCP2, GSTA4, CEBPZ, NYAP1, NDUFS8, B3GNT9, TMEM135, MAPK14, TXNDC11, NRCAM, PTOV1, PRSS23, C12orf75, ASAP1, CD72, RASGRP1, GOLM2, ZFP36L2, MAP1LC3A, LRRC26, CDC42BPA, FRS3, VPS13C, NR3C2, UNC93B1, HLTF, HUWE1, VWA5B2, CDS2, FURIN, PRCP, ZNF660, SELENOT, LDLR, PRKDC, HSD17B8, CISD3, CACNA1H, SLC8A2, FAM174A, STAC3, SLK, EEIG1, CHST12, STMN3, FAM120A, TNRC6A, MAGI1, PLCH2, BLTP1, ABAT, SESN1, NPIPA5, VKORC1, SLC43A2, DISP2, IGSF1, FAM47E, SLC45A3, LRP3, COL27A1, HADHA, BCAP31, SLC4A10, SENP3, TMEM37, DCXR, ALDH1A1, LDLRAP1, SLC39A7, SPTB, SREBF1, AKAP9, CLTC, CHGB, CARMIL2, GLT8D1, CTSD, SDK1, RUNX1T1, PEBP1, LRP10, CDK2AP1, ERMP1, SST, ROR1, RAB25, DOCK4, XKR8, NDFIP1, KNDC1, PCSK1N, RASA4B, RAP1GAP2, TMEM80, OPRD1, MARVELD2, PSEN2, UBA1, WIPI2, MIMS2, MDH2, TENT5C, NT5DC2, USF3, NAGLU, B3GAT3, RFX2, UFL1, CAMKV, MIEN1, SLC35B2, TOB1, PIN1, KIFC2, HEPACAM2, MAF, TMEM259, NINL, XPO4, MRPL4, PCDH17, TSPAN13, ATP13A3, MLXIPL, TMEM9, HCN3, CD151, SREBF2, FFAR4, SLC35D3, KLHL20, NEURL4, FAM177B, IGSF21, CAPN13, SLC35F3, STARD10, ESYT1, ACTR1A, SEMA6A, RCN2, TUBA1A, SHISAL2B, FBXL16, TBC1D9B, CRELD1, MNX1, CHST14, DNAJB12, G6PC2, H4C16, KAT2B, XBP1, HS6ST1, PLPPR2, ZNF493, FASTKD5, REEP2, GABRB3, NCOA2, ATG9A, EXOG, RNASEK, USP39, B3GALNT2, HHATL, CNNM2, NET1, RHOBTB2, TIMP2, NFS1, SLCO3A1, LUC7L3, DVL1, MYL6, BBIP1, SLC1A2, DNAJC4, PLK2, EMC10, TMEM61, JARID2, CACNA2D1, FOXP4, SLC38A12, SEZ6, FGF14, SLC49A4, EXOC7, SCN1B, PPP2R1A, APEX2, HLA-C, PREPL, BAIAP3, ATRNL1, AP2B1, PTPRF, RIN1, WDR46, AHCYL1, KDM1B, GNA11, GPATCH8, PLXNA2, TUBA1B, IGSF11, JUND, LRRN3, ATP6V1G2, SLC35A1, ENOSF1, CDKN3, MOB1B, POMGNT1, PLXNA3, PHKA1, PLD3, GNPTG, TMED10, PGAP6, PHYHIP, PREX1, CLIP2, RNF128, MTHFD2L, SMIM19, ELAPOR1, DGCR2, NEURL1, NCALD, TMEM181, UBE3A, CAMK2G, OLFM2, GRAMD4, ECHDC2, CLTRN, NPTN, PPP1R14C, TMEM109, CRYBG3, NOMO1, SCAMP1, QDPR, FLVCR1, THBD, ATP6V0A1, RABAC1, PPP2R3B, DLC1, NBEA, CHPF2, ELMO1, ZNF500, CHD4, ABHD14A, CHN1, PNPLA6, GNS, LHFPL4, SVOP, EDN3, DAAM1, CDKN1C, SLC30A8, ATXN7L2, TRNP1, ZSCAN25, PINK1, GJD2, SSTR1, MSI2, SYT13, DHRS2, CNIH2, TMED6, FOXO3, TMEM123, DDRGK1, PPY, ACTN4, CACNA2D2, ZNF416, EP300, GNG2, KCNK16, ATP1A1, TMEM245, NECAB3, RELL2, AHCYL2, ANKH, RTN3, CALR, TSNAX, CHID1, CAPS, TUFM, SLC2A13, TNFRSF21, PRRG2, PAFAH1B1, ENTPD3, TTC13, ATRIP, MTF1, B4GAT1, DHCR7, CHGA, RFX1, ERGIC1, PCDHB16, TCTA, BCOR, LIPA, SLC35E2B, MAN1A1, RABL6, ITM2C, RANGAP1, PTPRA, RAB1B, PDZD2, ENPP4, TMEM238, GSK3B, PDIA3, RDH11, RIN2, URB1, F8, EMC3, UPF1, GAREM1, DPYSL2, LIMA1, LAMA5, APLP1, SYNE2, SCRN2, TMEM176B, ARHGEF11, ATP6AP2, DHRS7B, VPS35, LRP11, PPDPF, LGMN, BCAM, NEUROD1, TAOK2, EPB41L2, ETNK2, BEX1, TSPAN1, MZT2B, MYO1D, CHST8, CSNK1E, EIF2AK1, HMGN1, MGAT4B, KCTD20, SEZ6L, NXN, MADD, EPCAM, ATXN7, POGZ, CIROZ, RASSF6, GLB1L, CD59, COBLL1, MAFA, CMTM4, NARS2, TBC1D4, NUMA1, SMPD3, CANX, RGS9, VAMP2, METRN, YIPF3, PCDHB10, SLC29A4, EPB41L4B, IPO13, RNPC3, PLXNB1, NPTXR, TMEM164, SPATC1L, SDF4, SURF1, MYT1L, WASHC4, TMEM175, PARM1, SLC7A2, MUC13, PGRMC2, SGSM3, TMED3, TCTN3, SUMF1, UCHL1, WLS, FAM171A2, MDK, OTULINL, ZNF714, EHBP1L1, INO80E, CCDC126, TLE5, PIGT, TCF25, ZKSCAN1, ULK3, NAA38, TTC14, SEMA5A, HLA-DQB1, FOXN3, GRM4, SLCO1A2, C1orf122, PRXL2A, TUBB4B, TTR, ABHD17A, BEX3, LRRC57, PTPRN2, CAMK2B, HOPX, ABCC8, ZNF778, NANOS1, MARCHF6, CADM1, PODXL2, SCG3, STK11, SLC25A29, DYNC1H1, GCH1, VAC14, VOPP1, SYT16, ALG10B, ISL1, LMBRD1, APBB1, YIPF2, MACROD1, LLGL2, NKX3-1, CYB5R3, ASMTL, MMP15, MEST, ATP2B1, L1CAM, RBM48, CPE, CYB5D2, GTF3C1, BCAT2, GANAB, CYC1, WASF1, SIDT2, ZSCAN18, CENPC, SYP, C8orf76, SLC7A8, ZNF519, KIRREL3, TMEM219, TMEM205, DDX25, SURF4, TUBA4A, AFG1L, SPTBN2, FCHSD1, DPP6, LGALS3BP, PUS7L, SLC25A35, TRMT10B, WNT4, BTBD2, GALNT1, ARPIN, LMO7, PRXL2B, ANKS3, SLC25A10, HYOU1, EPHX1, PTPRN, SCTR, EPHX2, NHERF1, EGFL7, PLXNB2, SRY, VPS4A, SIL1, SDC2, CDH1, GFM1, TMEM63B, HEXB, TGFBR3, HLA-A, TTLL3, ATP13A2, TMED4, RNF130, PRUNE2, SORT1, ARL6IP4, SPINT2, PARVB, NME3, NOL4, DENND6B, SLC38A10, TSTD1, PNMA8A, WDR6, TMT1A, P4HB, GMCL1, ADGRG1, FAM120C, PDX1, POGLUT1, NEGR1, CRKL, LRRC4B, PDE5A, PSAP, MAFB, NIPSNAP1, MTA1, CLN5, CPD, MANEAL, RERE, SFPQ, STEAP2, RAB30, PAK3, LMNA, MAN1B1, XPO1, BACE1, SCRT1, IDS, BSG, KCNF1, FLNB, VGF, TFEB, MPPE1, RPH3AL, RHPN1, PPL, SMOC1, PPT1, CASD1, SGIP1, ARID1A, NDC1, NSMF, GRIK2, NRSN2, VPS51, NBL1, ABCB6, C1QL1, MIA2, NEO1, BSCL2, FOXO1, ELAVL4, ASPH, CLSTN1, PPP3CA, TPPP3, SSR1, DGCR6, FAM149A, NPDC1, HSP90B1, DZIP3, FOS, SGSM2, RASD1, PIGO, PPP1R1A, TRIO, RXRA, EPN1, SLC35A3, ARHGEF4, ZZEF1, MTSS1, SCG2, IP6K2, PAX6, INS, MXRA7, CACNA1D, RAB26, CFC1, MTMR7, TBL1X, WDR18, SEZ6L2, FADS2, KIF5C

Column: mmc3.xlsx-3F_hCD81_selected_pathways-Unnamed_1
Caption: Multimedia component 3
Genes (125): PPID, COX19, NDUFA6, PSMD8, PSMB8, UBR2, NDUFB9, RPS27A, PRKACA, DNAJB12, COX14, CSNK1D, SMAD7, PSMB6, PABIR1, GSK3B, PSMD7, PSME2, PML, CXCL8, PSMA7, WFS1, BAG1, PSMA2, ANAPC16, COP1, CALR, HSPA8, PSME4, CHCHD4, MTM1, NDUFAF4, TMEM259, PRDX1, NDUFS8, EDEM1, MARCHF6, PSMB10, SDCBP, SELENOS, PDIA4, CCT2, P4HB, XPO1, SURF1, ATF4, KLHL20, HSP90B1, STYX, NDUFB4, MBTPS1, DDRGK1, TXNRD1, ATF3, NHLRC3, ST13, HUWE1, HERPUD1, ANKIB1, TMF1, ZFAND2B, CEBPA, PDIA3, UFL1, MTA1, SIRT1, NDUFB3, ERO1B, EGLN2, UCHL1, SEL1L, BTRC, PSMA5, UBXN1, NCCRP1, PSMD12, TRIB3, CSNK1E, TBL1X, HSPA9, NEMF, APEX1, OS9, ECSIT, MAN1B1, UBE2B, NDUFAF2, XBP1, ASNS, PLAA, TXN, NDUFA11, BCAP31, PLK2, UBC, GLRX, FBXL16, UBE2G2, PSMB3, PSME3IP1, PCBP2, RNF187, AIFM1, PTPN2, DVL1, FASTKD3, NDUFA2, RMND5B, DNAJB9, KAT5, DDIT3, NDUFA12, PSMC1, PARK7, PDCD5, UQCC3, NDUFB6, FBXL19, SELENOT, ZFAND2A, PPP1R15A, PINK1, PSMC6, NR1D1, NUB1

Column: mmc3.xlsx-3G_CD81_ERstress_Venn_diagram-Unnamed_1
Caption: Multimedia component 3
Genes (102): XBP1, IAPP, FBXO7, FXYD2, TIMP2, NDUFS8, CTSB, DCXR, H2AJ, FOS, EPCAM, MAFA, ALDH1A1, PAM, KCNK16, METRN, ABCC8, TMEM147, GNAI1, YIPF6, HLA-C, CHGA, CRYBA2, TSPAN1, SURF4, SHISAL2B, CALR, PPY, SST, HLA-A, PPDPF, COX7A2, CHPF, SFPQ, ATP6V0B, TTR, ASPH, PTPRN, CYC1, TMEM176B, B3GAT3, APLP1, GPX3, RBP4, NPDC1, TUBA4A, DEPP1, ARF5, ASB9, P4HB, SCGN, ITM2C, LMNA, NPC2, SCARB2, MYL6, RTN3, RASD1, PCSK1N, ARF1, HSP90B1, CTSD, VGF, CPE, YIPF4, VAMP2, EMC3, TUBA1A, PRSS23, APRT, CD99, BSG, TUBB4B, SCG2, HEXB, SLC39A7, GNAS, PIGT, NDFIP1, MIEN1, MLXIPL, SCG5, INS, HSPA8, UCHL1, TMED10, RTN4, BCAP31, ACTR1A, B2M, VPS35, SMIM19, BEX1, PEBP1, PPT1, SUN1, FFAR4, ECHS1, SELENOT, OLFM2, PDIA3, WDR18

Column: mmc3.xlsx-3G_CD81_ERstress_Venn_diagram-Unnamed_2
Caption: Multimedia component 3
Genes (335): NOSIP, TRIB3, PSME2, PFN1, WDR25, NDUFB9, RPS18, ZNF593, NAA50, BZW1, EIF1B, TBPL1, HSD17B12, RPS19BP1, FTSJ1, MRPS35, ZNF22, NOAZFP, DPH3, MANF, WDR1, COX14, RAB5A, CHCHD7, BRD2, TXN, MRPL10, STRAP, OAZ1, DPY30, GADD45A, GNPDA1, OSTF1, SEPHS2, WARS1, RPL10, CTNNAL1, TMEM70, RPF2, MRPS23, TXNRD1, BLVRB, ATP6V1E1, EIF6, ERH, PDCD5, CHMP4B, MRPS18C, GLO1, MRPL21, ELF3, HERPUD1, PSMA3, PNRC1, STK17A, NGDN, UBE2B, CRABP2, OSER1, EXOSC1, ETF1, MAP1LC3B, NUDT5, NDUFA2, MRPS25, TUBB2B, ASNS, NDUFB6, TPT1, PRELID1, HINT1, LRRC59, SYF2, CDK2AP2, NACA, SDCBP, SEC61G, CHURC1, ENY2, APEX1, ACTG1, MOB1A, COX19, SOD2, ACP1, HIKESHI, OPTN, SHMT2, SARNP, SNRPG, CLTA, SPCS1, PDIA4, PSMD8, PSMC6, TMEM258, MPC2, SAP18, DNAJB11, EIF1, DAZAP2, IFRD1, RRM2B, UBA2, ANXA2, RPL36AL, RPS27L, CRB3, RTRAF, TCEA1, RPS12, HES4, POMP, SNAP25, OST4, TAF9, EIF4A3, TACSTD2, NUDT21, NDUFAF2, YARS1, MTFP1, FAU, RALA, LDHB, NDUFB4, PSMD12, JUN, MCFD2, DNAJC8, RPL3, RRAS2, ATG3, BTF3L4, PSMA2, EAPP, FUNDC2, WBP2, CAMTA2, HSPA9, CEBPG, ARF4, TIMM17A, EMC6, YWHAB, COX6C, RBM42, MALSU1, ASNSD1, FAHD1, EDF1, RAN, BAG1, MRPL14, GADD45G, RPF1, PSMB6, DAD1, RPL23, ARMCX1, IL11, LGALS3, TAGLN2, CAST, PITHD1, RASSF1, UGDH, EIF2B3, RNF181, MRPS33, CFL1, DYNLT3, RAB1A, EIF2S2, PARK7, GCLM, DDIT4, SS18L2, ILF2, RRS1, ISCU, SERBP1, MRPL55, ARFGAP3, SNRPD2, CDKN1A, DNAJB9, CIB1, JMJD6, LYSET, POP7, RTCB, RPL24, ARPC4, C19orf53, PDLIM1, GRPEL1, AARS1, PPP1R15A, MATR3, LDHA, AMZ2, CCT2, SELENOS, TNFRSF12A, NRBP1, CHCHD2, NFKBIA, MRPL51, RHEB, AIMP2, NANS, UTP11, PFDN2, CCT8, SNRPB2, SAT1, NOP10, TRAPPC1, PPP1R11, TAF12, YPEL5, EID1, SNRPB, KIF5B, HDDC2, POLR1D, CPPED1, COX6B1, TALDO1, GDF15, DSTN, NDUFA6, PSMA5, ACTB, SPRYD7, BHLHE40, MRPL40, PPA1, MYL12A, PPP4C, NOP58, ATF3, NDUFA12, UBC, ANAPC16, H3-3B, DNAJC12, EIF5, MTHFD2, CYCS, SH3GLB1, DDX24, ZCCHC9, ANXA5, PKIB, TAF1D, TMSB4X, LCN2, ACOT13, PCBP1, MRPS17, SNAP29, CHCHD3, ARPC2, TM4SF1, GFPT1, DARS1, ATP5PF, MRPL18, PSMB3, NDUFB3, PSMA7, SERP1, C12orf57, UBE2F, GHRL, PSMB8, TASOR2, TRMT112, PSMD6, CEBPB, EEF1E1, UFM1, GNG5, RBM8A, CISD1, BIRC3, LURAP1L, SELENOK, SPP1, MTDH, JPT1, GPN3, AEN, TMEM38B, RAB7A, SRP19, SETX, ATF4, ATP6V1F, CLIC1, GSTO1, RPA3, MEA1, ZNHIT3, EIF3J, MED4, ETFA, CHMP1B, PPP1R2, DDIT3, RRAGC, NDUFAF4, TPM4, PPP2R3C, PRDX1, KRT10, S100A11, ARPC3, RSU1, TIPRL, SLC3A2, WDR45B, FTH1, MRPL32, CMSS1, LACTB2, ESD, MAP2K1, PSMD7, TMSB10, MAGOH, PTMA, MPP1
